Paper: PMC11786826
Source: Rummagene, which extracts columns of genes from supplementary tables. Genes are given as human symbols even where the study used another organism, and not in the table's order.

Column: mmc2.xlsx-Sheet1-ACMRGs
Genes (41): ACAD8, ACADM, AHCY, ALDH5A1, ARG1, ASS1, AUH, BCKDHA, BCKDHB, BCKDK, BHMT, CBS, COL1A1, CPS1, CTH, EPRS1, FAH, GATM, GCDH, GOT2, HMGCL, KYNU, MAT1A, MCEE, MMAA, MMAB, MMACHC, MMUT, MTR, MTRR, NAGS, OTC, PAH, PCCA, PCCB, SLC30A10, SLC3A1, SLC7A7, SLC7A9, TAT, UROC1

Column: mmc2.xlsx-Sheet1-Unnamed_1
Genes (40): AGA, ALB, ALDH4A1, ALDH6A1, ARG2, ASL, BBOF1, BCAT1, BTD, DBT, DDC, DLD, ERCC2, ERCC3, ERCC4, ERCC5, GAMT, GLDC, GLUD1, GLUL, GOT1, GPT2, GSS, HGD, HPD, MED23, MMADHC, MTHFR, OAT, OPA3, PHGDH, PRODH, SLC1A7, SLC25A13, SLC25A15, SLC7A11, SUCLG1, SUOX, TH, TPH1

Column: mmc2.xlsx-Sheet1-Unnamed_2
Genes (40): ADH1C, ALDH18A1, ALDH1A1, BCAT2, BIVM-ERCC5, BLOC1S1, CENPF, DLST, DNAJC19, FGF13, FH, GAPDH, GLS, H2AC18, HADH, HAL, HIBCH, ICOSLG, IVD, L2HGDH, LDHA, LMBRD1, MCCC1, MPST, OGDH, PDHA1, PEPD, PKHD1, PREPL, PTS, QDPR, SDS, SERAC1, SERPINA3, SERPINC1, SLC1A5, SLC3A2, SLC6A19, SLC6A8, SLC7A5

Column: mmc2.xlsx-Sheet1-Unnamed_3
Genes (40): ACADS, ACAT1, ACLY, ADSL, ALDH7A1, ASNS, CAD, CRYAA, CS, DBH, EHHADH, ETFA, ETFB, F2, FARSB, FTCD, GCLM, GSR, HADHA, HBB, HIBADH, IARS1, IDH1, KDM4C, MAOA, MRI1, MVK, ODC1, PC, PCBD1, PDHX, PKM, PSAT1, PYCR1, RARS1, SDHA, SLC22A5, SLC7A6, TDO2, VARS1

Column: mmc2.xlsx-Sheet1-Unnamed_4
Genes (40): ACAA1, ACADL, ACO2, ACSS1, ADH4, ADH5, ADH7, ADI1, AOC3, APIP, BHMT2, CDO1, ETFDH, ETHE1, FMO1, G6PC2, G6PD, GCH1, HDC, HMGCS2, HNMT, LARS2, LOC102724560, MARS2, MDH1, MDH2, MTAP, P4HA2, PCK1, PDK4, PNMT, PPM1L, SLC25A10, SLC7A8, SMS, SRM, TPO, TST, TXN2, WARS1

Column: mmc2.xlsx-Sheet1-Unnamed_5
Genes (40): ABCD4, ACADSB, ACSF3, ACTB, ADO, AMDHD1, AMT, CC2D2B, CPT2, CSAD, CYP27B1, DNAJC12, ENOPH1, GADL1, GPT, HCRT, HEXB, HLCS, HSD17B10, INS, LBR, MCCC2, MTOR, NFS1, NR1D1, PANK2, PSPH, R3HCC1L, SARDH, SLC25A16, SLC2A1, SLC52A1, SLC52A2, SLC52A3, SQOR, SYCE2, TBL1X, TSTD1, TTR, ZNF346

Column: mmc5.xlsx-Sheet1-TF
Genes (61): ARNT, ATF1, ATF3, BCL3, BRD2, BRD3, BRD4, CBFB, CDK9, CEBPA, CEBPB, CREB1, CTCF, E2F1, E2F6, E2F8, EGR1, EP300, ERG, ESR1, ETS1, FLI1, FOS, FOXA1, FOXA2, FOXM1, FOXP1, GABPA, GATA1, GATA3, GLIS1, HDAC1, HDAC2, HOXB13, IRF1, IRF4, JUND, KAT5, KLF1, KLF4, KLF5, LMO2, MAX, MAZ, MEF2A, MYB, MYOD1, NFIC, NOTCH1, NR2F2, NRIP1, PAX5, PBX3, PGR, PML, PPARG, RAD21, RUNX1T1, RUNX3, RXRA, TEAD4

Column: mmc5.xlsx-Sheet1-TF_1
Genes (66): ARNT, ATF1, ATF2, ATF3, BCL3, BRD2, BRD4, CDK7, CDK8, CDK9, CEBPA, CEBPB, CREB1, CREBBP, CTBP2, CTCF, CTCFL, E2F1, E2F6, EBF1, EGLN2, EP300, ERG, ETS1, FLI1, FOXP1, GABPA, GATA1, GATA3, GRHL2, HDAC1, HDAC2, JUN, JUND, KLF4, KLF5, KLF9, LMNB1, MAFF, MAX, MAZ, MYB, NR2F2, POLR2A, POU2F1, RXRG, SMC1A, SMC3, SP4, SPI1, SPIB, SRF, STAG1, STAT5A, STAT5B, TCF3, TEAD4, TFAP2A, TFAP2C, TFAP4, VEZF1, WDR5, ZBTB7A, ZC3H8, ZNF263, ZNF384

Column: mmc6.xlsx-Sheet1-Gene
Genes (6): ALDH18A1, CENPF, CSAD, CTH, CYP27B1, HBB
